Paper: PMC9872042
Gene lists read by software from the paper's tables and supplementary files (Rummagene). Names were converted to human gene symbols, whatever the organism studied; row order is not kept.

Column: BJR-12-46.nxml--Surface_marker
Caption: characteristic of articular chondrocytes and CPCs was analyzed in both OA and non-OA iACs (**Table IV**)  Percentage of positive cells for the surface markers CD9, CD44, CD54, CD90, CD105, CD106, CD146, and CD166 in osteoarthritic and non-osteoarthritic immortalized articular chondrocyte populationsCD9CD44CD54CD90CD105CD106CD146CD166
Genes (7): VCAM1, ALCAM, CD9, MCAM, THY1, ICAM1, CD44
